Source: Rummagene, which extracts columns of genes from supplementary tables. Genes are given as human symbols even where the study used another organism, and not in the table's order.

Genes (13): BRCA2, KMT2C, PIK3R1, TWIST1, RNF40, PALB2, TP53, BRCA1, PTEN, ESR1, ERBB2, AKT1, PIK3CA
Column: jcav16p1281.nxml-Table_2-Gene

Genes (5): PALB2, PIK3CA, TP53, BRCA2, BRCA1
Column: jcav16p1281.nxml-Table_3-Gene

Genes (9): RNF40, TWIST1, PIK3CA, PALB2, BRCA2, AKT1, ERBB2, BRCA1, KMT2C
Column: jcav16p1281.nxml-Table_4-Gene

Paper: PMC11786033
